Paper: PMC3529607
Gene lists read by software from the paper's tables and supplementary files (Rummagene). Names were converted to human gene symbols, whatever the organism studied; row order is not kept.

Column: cin-11-2012-193.nxml--Gene_symbol
Caption: List of the 283 single genesABCA5ABCA8ABCC10ABCC5ABTB2ACDADFPADH1BADRA2AADRM1ALDH1A1ALDH2ALDH6A1APODARHGEF6ATP1B3ATP2A2ATP9AAURKBBARD1BCL2BCL2L1BRCA1BUB1BUB1BC6C7ORF24CACNA1DCARSCATCCNA2CCNB1CCNB2CCNE2CCNFCCT5CCT6ACD44CDC2CDC20CDC25BCDC25CCDC34CDC45LCDK8CDKN3CDO1CENPECENPFCH25HCHAF1BCIRBPCKAP5CKS2CNN3CNTN1CPCREBL2CRIM1CSE1LCSTF1CTPSCTSDCTSLCX3CR1CYP4B1CYP4F12DDIT4DDX39DLG7DLX2DOCK1DPTDUSP1DUSP4DYRK2EBPEDG1EGR2ELOVL5ENPP2EPHX2ESPL1EVPLEXO1EZH2F3FADDFANCGFASFBLN1FBLN5FCER1AFEN1FGL2FLJ22531FMO2FOSFOXM1FRZBFUCA1GABARAPGAD1GALK1GEMGGCXGLAGLI1GMPSGNG11GNG12GPSM2GRIK1GSTM3GUK1GYS2H2AFZHIST1H3DHMGB2HMMRHNMTHNRPABHNRPH2HPNHPRT1IFNGR2IGFBP4IQGAP2ITM2AITPR1JAK2KCTD12KIF11KIF13BKIF14KIF2CKIFC1KIAA0101KIAA0247KIAA0286KIAA0319LAMA2LARP1LEPLIG1LMNB1LMO2LPHN2LPLLRIG1LRP2MAD2L1MAPRE1MARSMCM3MCM6MCM7MEIS1MELKMGPMKI67MN1MRPL12MT2AMTHFD2MVDMYBL2NCOA1NDUFA9NEDD9NEK2NME5NNATNPNR3C2NTRK2NUDT1NUP155NUP62NVLOMDP4HA2PDCD4PDE4APDZRN3PFKPPHLDA2PIN1PIPPIRPKMYT1PLK4PLP2PNMA2PNRC1POLD1POLR2HPOLSPRAMEPSD3PSMB3PSMB7PSMD1PSMD11PTDSRPTGER3PTGER4PTPRTPTTG1QDPRRABGGTARABIFRAD51RAD51AP1RAE1RALARBMS3RDBPRECQL4RFC3RFC4RGS5RICSRNASEH2ARRM1RRM2RTN1SAC3D1SC5DLSDSSEC14L2SEC61GSELESEMA3ESERPINA1SF3B4SFRP4SFRS5SH3BGRLSIAHBP1SIX1SLBPSLC14A1SLC16A3SLC25A1SLC4A7SLIT2SMARCA2SORBS2SORL1SPAG5SPRY2SSPNSSRP1STC2STMN1SURF2TACSTD1TATTBCDTGFB3TIMELESSTIMM17BTLR3TOP2ATPX2TRIP13TROAPTUBA1TXNTXNIPTXNRD1TYRP1UBE2CUBE2V2WDHD1WFDC2WWP2XPOTYWHAZZNF238ZWINTAASS
Genes (276): AASS, ABCA5, ABCA8, ABCC10, ABCC5, ABTB2, ACD, ADGRL2, ADH1B, ADRA2A, ADRM1, ALDH1A1, ALDH2, ALDH6A1, APOD, ARHGAP32, ARHGEF6, ATP1B3, ATP2A2, ATP9A, AURKB, BARD1, BCL2, BCL2L1, BRCA1, BUB1, BUB1B, C6, CACNA1D, CARS1, CAT, CCNA2, CCNB1, CCNB2, CCNE2, CCNF, CCT5, CCT6A, CD44, CDC20, CDC25B, CDC25C, CDC34, CDC45, CDK8, CDKN3, CDO1, CENPE, CENPF, CH25H, CHAF1B, CIRBP, CKAP5, CKS2, CNN3, CNTN1, CP, CREBL2, CRIM1, CSE1L, CSTF1, CTPS1, CTSD, CTSL, CX3CR1, CYP4B1, CYP4F12, DDIT4, DDX39A, DLGAP5, DLX2, DOCK1, DPT, DUSP1, DUSP4, DYRK2, EBP, EGR2, ELOVL5, ENPP2, EPCAM, EPHX2, ESPL1, EVPL, EXO1, EZH2, F3, FADD, FANCG, FAS, FBLN1, FBLN5, FCER1A, FEN1, FGL2, FMO2, FOS, FOXM1, FRZB, FUCA1, GABARAP, GAD1, GALK1, GEM, GGCX, GLA, GLI1, GMPS, GNG11, GNG12, GPSM2, GRIK1, GSTM3, GUK1, GYS2, H2AZ1, H3C4, HMGB2, HMMR, HNMT, HNRNPAB, HNRNPH2, HPN, HPRT1, IFNGR2, IGFBP4, IQGAP2, ITM2A, ITPR1, JAK2, JMJD6, KCTD12, KIAA0319, KIF11, KIF13B, KIF14, KIF2C, KIFC1, LAMA2, LARP1, LEP, LIG1, LMNB1, LMO2, LPL, LRIG1, LRP2, MAD2L1, MAPRE1, MCM3, MCM6, MCM7, MEIS1, MELK, MGP, MKI67, MN1, MRPL12, MT2A, MTHFD2, MVD, MYBL2, NCOA1, NDUFA9, NEDD9, NEK2, NELFE, NME5, NNAT, NR3C2, NTRK2, NUDT1, NUP155, NUP62, NVL, OMD, P4HA2, PCLAF, PDCD4, PDE4A, PDZRN3, PFKP, PHLDA2, PIN1, PIP, PIR, PKMYT1, PLIN2, PLK4, PLP2, PNMA2, PNRC1, POLD1, POLR2H, PRAME, PSD3, PSMB3, PSMB7, PSMD1, PSMD11, PTGER3, PTGER4, PTPRT, PTTG1, PUF60, QDPR, RABGGTA, RABIF, RAD51, RAD51AP1, RAE1, RALA, RBMS3, RECQL4, RFC3, RFC4, RGS5, RNASEH2A, RRM1, RRM2, RTN1, SAC3D1, SC5D, SDS, SEC14L2, SEC61G, SELE, SEMA3E, SERPINA1, SF3B4, SFRP4, SH3BGRL, SIX1, SLBP, SLC14A1, SLC16A3, SLC25A1, SLC4A7, SLIT2, SMARCA2, SORBS2, SORL1, SPAG5, SPRY2, SRSF5, SSPN, SSRP1, STC2, STMN1, SURF2, SUSD6, TAT, TBCD, TENT4A, TGFB3, TIMELESS, TIMM17B, TLR3, TOP2A, TPX2, TRIP13, TROAP, TUBA4A, TXN, TXNIP, TXNRD1, TYRP1, UBE2C, UBE2V2, WDHD1, WFDC2, WWP2, XPOT, YWHAZ, ZBTB18, ZWINT
